Gene lists read by software from the paper's tables and supplementary files (Rummagene). Names were converted to human gene symbols, whatever the organism studied; row order is not kept.

Genes (307): ABCB1, ACE, ACKR1, ADAM10, ADAM8, ADGRE2, ALCAM, ALK, ANPEP, ATP1B3, BCAM, BMPR1A, BMPR1B, BSG, BST1, BST2, BTLA, C5AR1, CCR1, CCR2, CCR3, CCR4, CCR5, CCR6, CCR7, CCR8, CCR9, CD101, CD109, CD14, CD151, CD160, CD163, CD164, CD177, CD180, CD19, CD2, CD200, CD207, CD209, CD22, CD226, CD24, CD244, CD247, CD248, CD27, CD274, CD276, CD28, CD300LB, CD300LF, CD302, CD320, CD33, CD34, CD36, CD38, CD4, CD40, CD40LG, CD44, CD46, CD47, CD48, CD5, CD53, CD55, CD58, CD59, CD6, CD63, CD68, CD69, CD7, CD70, CD72, CD74, CD80, CD81, CD83, CD84, CD86, CD9, CD93, CD96, CD99, CDCP1, CDH1, CDH2, CDH5, CEACAM5, CEACAM6, CEACAM8, CLEC10A, CLEC12A, CLEC4A, CLEC4C, CLEC4D, CLEC4M, CLEC7A, CR1, CR2, CRTAM, CSF1R, CSF2RA, CSF2RB, CSF3R, CTLA4, CXCR1, CXCR3, CXCR4, CXCR5, CXCR6, DPP4, ENPEP, ENPP3, ENTPD1, ERBB2, EVI2B, F11R, F3, FAS, FASLG, FCAMR, FCAR, FCER2, FCGR1A, FCGR3B, FCRL1, FCRL2, FCRL3, FCRL4, FCRL5, FGFR1, FGFR2, FGFR3, FGFR4, FLT3, FZD10, FZD4, FZD9, GGT1, GP5, GP9, GYPA, GYPB, GYPC, HAVCR1, HAVCR2, HMMR, ICAM1, ICAM2, ICAM3, ICAM4, ICOS, ICOSLG, IFITM1, IFNGR1, IGF1R, IGF2R, IGLL1, IGSF8, IL10RA, IL12RB1, IL15RA, IL17RA, IL18R1, IL18RAP, IL1R2, IL21R, IL2RB, IL2RG, IL3RA, IL4R, IL5RA, IL6R, IL6ST, IL7R, IL9R, INSR, ITGA1, ITGA2B, ITGA5, ITGA6, ITGAE, ITGAV, ITGB1, ITGB2, ITGB3, ITGB4, JAG1, JAM2, KDR, KIR2DS1, KIT, KLRB1, KLRC2, KLRD1, KLRK1, L1CAM, LAG3, LAIR1, LAIR2, LAMP1, LAMP2, LAMP3, LEPR, LIFR, LILRA4, LRP1, LY9, MCAM, MELTF, MME, MPL, MRC1, MRC2, MST1R, MUC1, NCAM1, NCR1, NCR2, NCR3, NECTIN1, NECTIN2, NECTIN3, NGFR, NRP1, NT5E, PDCD1, PDCD1LG2, PECAM1, PI16, PLAUR, PLXNC1, PRNP, PROM1, PSG1, PTGDR2, PTPRC, PTPRJ, PVR, RHAG, S1PR1, SDC1, SDC2, SELE, SELL, SELP, SELPLG, SEMA4D, SEMA7A, SIGLEC1, SIGLEC5, SIGLEC6, SIGLEC7, SIGLEC9, SIRPB1, SIRPG, SLAMF1, SLAMF6, SLAMF7, SLAMF8, SLC44A1, SLC4A1, SPN, TFRC, THBD, THY1, TLR1, TLR10, TLR2, TLR3, TLR4, TLR6, TLR8, TLR9, TNFRSF10A, TNFRSF10B, TNFRSF10C, TNFRSF10D, TNFRSF11A, TNFRSF12A, TNFRSF13B, TNFRSF13C, TNFRSF14, TNFRSF17, TNFRSF18, TNFRSF1A, TNFRSF1B, TNFRSF21, TNFRSF4, TNFRSF8, TNFRSF9, TNFSF10, TNFSF11, TNFSF13, TNFSF13B, TNFSF14, TNFSF4, TNFSF8, TREM1, TSPAN7, VCAM1, VPREB1
Column: pone.0272384.s002.xlsx-Hallmark_assoc_cell_memb_6258-CD_Antigen
Caption: **S2 File**  Protein IDs associated with the cell-membrane and the cancer hallmark processes, detected cell-membrane proteins, and degree/betweenness centrality measurements.(XLSX)  Click here for additional data file

Genes (1438): A2M, AAK1, AARS1, ABCA12, ABCA13, ABCA2, ABCA3, ABCA7, ABCB1, ABCB6, ABCC1, ABCC2, ABCC3, ABCC6, ACAA1, ACAD9, ACADVL, ACBD3, ACE2, ACIN1, ACKR2, ACLY, ACOX1, ACSL1, ACTB, ACTN1, ACTN4, ACTR2, ACTR3, ACVR1, ACVR1B, ADAM10, ADAM11, ADAM15, ADAM17, ADAM9, ADAMTS13, ADCY10, ADCY2, ADCY5, ADCY6, ADCY9, ADGRB2, ADGRE2, ADGRG1, ADGRG6, ADGRL1, ADGRL2, ADIPOR1, ADK, ADORA2A, ADRM1, AFDN, AGK, AGPAT3, AGPS, AGR2, AGRN, AHCYL1, AIMP1, AKR1A1, ALCAM, ALMS1, ALOX15B, AMIGO2, AMOTL2, ANK3, ANO1, ANO6, ANXA1, ANXA2, ANXA3, ANXA4, ANXA5, ANXA7, AOC1, AP1B1, AP1G1, AP1M1, AP2A1, AP2B1, AP2M1, AP3D1, AP3S1, APC, APLP2, APOA1, APOB, APP, APPL1, ARFGEF2, ARFIP2, ARHGAP1, ARHGAP21, ARHGAP24, ARHGAP32, ARHGAP35, ARHGAP5, ARHGEF12, ARHGEF2, ARL6IP5, ARL8B, ARPC2, ARPC3, ARPC4, ARRB1, ARRDC1, ASAH1, ASPH, ASPM, ASTN2, ATAD3B, ATG9A, ATIC, ATP11A, ATP1A1, ATP1A2, ATP1A3, ATP1A4, ATP1B1, ATP1B3, ATP2A2, ATP2A3, ATP2B1, ATP2B2, ATP2B3, ATP2B4, ATP2C1, ATP5F1A, ATP5F1B, ATP5F1C, ATP5PO, ATP6AP1, ATP6V0A1, ATP6V0A4, ATP6V1A, ATP6V1B1, ATP6V1B2, ATP6V1C1, ATP6V1D, ATP6V1E1, ATP6V1H, ATP7A, ATP8A1, ATP8A2, ATP8B1, ATRN, ATRX, ATXN3, AUP1, AZGP1, B2M, B4GALT1, B4GALT3, B4GALT5, BAG3, BAIAP2, BBS2, BCAM, BCAP31, BCORL1, BDKRB2, BIRC6, BMPR1A, BMPR2, BOLA2, BPNT2, BSG, BST2, BTN2A1, BTN3A1, BTN3A3, C1GALT1C1, C1QBP, C2CD3, C2CD5, C3, C4A, CA12, CAD, CADM1, CADM4, CALR, CALU, CAMK2G, CAMSAP3, CANT1, CANX, CAP1, CAP2, CAPN1, CAPN2, CAPNS1, CAPS, CARMIL1, CASK, CAST, CAT, CC2D1A, CCDC124, CCDC13, CCDC39, CCDC40, CCDC88A, CCNT2, CCT3, CCT4, CCT8, CD109, CD151, CD274, CD276, CD302, CD320, CD40, CD44, CD46, CD47, CD55, CD58, CD59, CD63, CD81, CD9, CD93, CD99L2, CDC42, CDC42EP4, CDC50A, CDCP1, CDH5, CDIPT, CDK5RAP2, CEACAM6, CELSR1, CELSR2, CEMIP2, CEP250, CEP290, CEP78, CERS2, CERS6, CFAP410, CFAP44, CFL1, CFL2, CFTR, CGN, CHMP4B, CHMP4C, CHRM1, CHUK, CILK1, CKAP4, CKAP5, CLASP2, CLDN3, CLIC1, CLIC4, CLIP1, CLPTM1, CLPTM1L, CLSTN1, CLTC, CLU, CNNM2, CNNM4, CNOT12, CNP, CNTN1, COG2, COL12A1, COL14A1, COL1A1, COL2A1, COL5A2, COL5A3, COL6A2, COL6A5, COL7A1, COLGALT1, COPA, COPB1, COPB2, COPG1, COPG2, COPS4, COPS5, COQ3, COQ6, COQ7, COQ8B, CORO1A, CORO1B, CORO1C, COX5A, COX5B, CPLANE1, CPNE1, CPNE3, CPPED1, CPQ, CPT2, CRAT, CRIP2, CRK, CROCC, CSF1R, CSK, CSNK1A1, CSNK2A1, CTBP2, CTNNA1, CTNNB1, CTNND1, CTSA, CTSB, CTSC, CTSD, CTSZ, CTTN, CUL4B, CUL5, CX3CL1, CXADR, CYB5R1, CYFIP1, CYFIP2, CYRIB, DAG1, DAGLB, DBN1, DBNL, DCBLD2, DCTN2, DCX, DCXR, DDAH1, DDR1, DDX3X, DEGS1, DENND4C, DES, DFFA, DGKH, DGKI, DGKZ, DHRS7B, DIABLO, DIAPH1, DIP2B, DLD, DLG1, DLGAP4, DLST, DMD, DNAH1, DNAH17, DNAH2, DNAH3, DNAH6, DNAH7, DNAH8, DNAJA1, DNAJA2, DNAJA3, DNAJC13, DNAJC5, DNASE1L1, DNM1L, DNM2, DOCK7, DOCK8, DPP7, DSC2, DSCAML1, DSG2, DSP, DST, DSTN, DUSP18, DYNC1LI1, DZIP1, ECE1, ECEL1, EDEM3, EEF1A1, EEF1D, EEF2, EFNA1, EFNB1, EFNB2, EFR3B, EGFR, EHD3, EIF2B1, EIF2B2, EIF5A, ELAPOR1, EMB, EMC1, ENAH, ENG, ENO1, ENO2, ENO3, ENPEP, ENPP1, ENTPD1, ENTPD2, ENTPD6, EPB41, EPB41L1, EPB41L2, EPB41L4B, EPB41L5, EPCAM, EPHA1, EPHA2, EPHA4, EPHA5, EPHA7, EPHA8, EPHB1, EPHB2, EPHB3, EPHB4, EPHB6, EPN1, EPPK1, EPRS1, EPS15, EPS15L1, EPS8L2, ERAL1, ERAP1, ERBB2, ERBB3, ERBB4, ERBIN, ERC1, ERCC4, ERMP1, ERO1A, ERP29, ERP44, ESAM, ESCO2, ESYT1, ESYT2, EVC2, EVPL, EXOC1, EXOC3, EXOC7, EXOC8, EZR, F11R, F3, F5, FAM162A, FASN, FAT1, FAT2, FAT3, FBLN2, FCGR3A, FCHSD2, FDXR, FECH, FEN1, FGFR1, FGFR2, FGFR3, FGFR4, FHIT, FKBP10, FKBP2, FKBP4, FKBP9, FLAD1, FLNA, FLNB, FLNC, FLOT2, FLT1, FLVCR1, FMN1, FMNL1, FMNL2, FMR1, FN1, FNBP1, FNBP1L, FOLR1, FRAS1, FREM2, FRMPD1, FZD1, FZD2, FZD3, FZD6, G3BP1, G6PD, GAA, GALNT1, GAPDH, GAPVD1, GBA1, GBA2, GBF1, GCC2, GDI2, GDPD3, GGCX, GGT1, GGT5, GID8, GIPC1, GLB1, GLG1, GLO1, GLP2R, GM2A, GMPPB, GNA11, GNA12, GNA13, GNAI2, GNAI3, GNAQ, GNAS, GNAZ, GNB1, GNB2, GNG12, GNG5, GNPAT, GNPTG, GNS, GOLGA2, GOLGA4, GOLM1, GOLPH3, GOT2, GPD1L, GPHN, GPI, GPNMB, GPR39, GRB2, GRB7, GSDMB, GSN, GSR, GUCY1B1, GUCY2C, GUF1, HAS1, HAX1, HBS1L, HDLBP, HERC1, HERC2, HEXA, HEXB, HGS, HIP1R, HK1, HK2, HKDC1, HLA-B, HLA-E, HM13, HMCN1, HMGB1, HMGCS1, HMOX2, HNRNPK, HNRNPM, HNRNPU, HRAS, HSD17B10, HSP90AA1, HSP90AB1, HSP90B1, HSPA2, HSPA5, HSPA8, HSPB1, HSPD1, HSPG2, HTRA2, HYOU1, IAH1, ICAM1, ICOSLG, IDE, IDH2, IFNAR1, IFNGR1, IGF1R, IGF2R, IGSF8, IL10RB, IL13RA1, IL17RA, IL17RC, IL1RAP, IL4R, IL6ST, ILK, INPP4A, INPPL1, INSR, IQGAP1, IQGAP2, IQGAP3, IRS1, ITFG1, ITGA1, ITGA2, ITGA3, ITGA5, ITGA9, ITGAV, ITGB1, ITGB2, ITGB4, ITGB5, ITGB6, ITM2B, ITPR2, ITPR3, ITSN1, ITSN2, JAK1, JCAD, JMJD6, JPH4, JUP, KARS1, KCNN4, KDF1, KIF1B, KIF21A, KIF26A, KIF26B, KIF3B, KIF5C, KIFC3, KITLG, KLHL24, KRAS, KRT1, KRT10, KRT18, KRT4, KRT75, KRT77, KSR1, L1CAM, LAMA1, LAMA2, LAMA3, LAMA5, LAMB1, LAMB3, LAMC1, LAMP1, LAMP2, LAMTOR1, LANCL1, LANCL2, LCP1, LDB2, LDLR, LGALS1, LGALS3BP, LGALS8, LGR4, LGR6, LIMA1, LIMD1, LIN7C, LIPH, LLGL2, LMBRD2, LMNA, LNPEP, LOXL4, LPCAT1, LPCAT2, LPP, LRBA, LRFN2, LRIG2, LRP4, LRP5, LRP6, LRP8, LRPAP1, LRRC15, LRRC7, LRRC8A, LRRK2, LSP1, LSR, LSS, LTBP1, LTBR, LY75, LYN, LYPD3, LYPLA1, LYST, MACF1, MAGI3, MAK, MAN2A1, MAP1B, MAP2, MAP2K1, MAP2K2, MAP4, MAP4K1, MARCKSL1, MARCO, MARK1, MARK2, MARK4, MAST1, MAST2, MAT2B, MCAM, MCTS1, MDH2, ME1, MEGF9, MEPCE, MESD, MET, MFSD2A, MFSD6, MIA3, MICAL3, MICALL2, MIEN1, MISP, MMP24, MPDU1, MPHOSPH8, MPI, MPP2, MPZL1, MPZL2, MSH6, MSN, MST1R, MTCL1, MTDH, MTOR, MUC1, MUC16, MYCBP2, MYD88, MYH10, MYH9, MYO15A, MYO18A, MYO1C, MYO5B, MYO6, MYOF, MYORG, NAE1, NAGK, NAMPT, NAPA, NAV2, NBAS, NCEH1, NCKAP1, NCOA1, NCR3LG1, NCSTN, NDRG1, NDUFA5, NDUFB10, NDUFB9, NDUFS2, NDUFV1, NECTIN1, NECTIN2, NECTIN4, NEDD4, NEFH, NEFL, NEO1, NEU1, NFASC, NHERF1, NIBAN2, NID2, NIPSNAP2, NLN, NLRP10, NME1, NME2, NOS1, NOS3, NOTCH1, NOTCH2, NOTCH3, NPC1, NPTN, NRAS, NRDC, NRP1, NSF, NSFL1C, NT5E, NUBP1, NUCB1, NUCB2, NUDCD3, NUMA1, NUP155, NUP205, NUP50, NUP54, NUP93, NUP98, OBSCN, OCLN, ODF2, OGFR, ORAI1, OSBP, OSGEP, OTOG, P2RY2, P2RY6, P3H3, P4HB, PA2G4, PACSIN2, PAFAH1B2, PAK2, PAK4, PALM3, PALS1, PANX1, PARD3, PARK7, PARVA, PATJ, PAWR, PCBP2, PCDH1, PCDH15, PCDH7, PCDHA8, PCLO, PCSK5, PCYOX1, PCYT1A, PDAP1, PDCD10, PDCD6, PDCD6IP, PDE4D, PDGFRA, PDIA3, PDIA4, PDIA6, PDLIM5, PDS5A, PDZD2, PDZD8, PEBP1, PEX5, PFKM, PFN1, PGM5, PGRMC1, PGRMC2, PHB1, PHB2, PHGDH, PHKB, PHLPP1, PI4KA, PICALM, PIEZO1, PIGU, PIK3C2A, PIK3C2B, PIK3CA, PKHD1L1, PKM, PKN2, PKP3, PLAA, PLAU, PLBD2, PLCB1, PLCD1, PLCD3, PLCE1, PLCG1, PLCH2, PLD2, PLD3, PLEC, PLK2, PLOD1, PLOD3, PLP2, PLPP2, PLPP3, PLS1, PLS3, PLTP, PLXNA1, PLXNA2, PLXNA3, PLXNA4, PLXNB1, PLXNB2, PLXNB3, PLXNC1, PMEPA1, PMFBP1, PNN, PNPT1, PODXL, PODXL2, PON2, POSTN, PPFIBP1, PPIB, PPL, PPOX, PPP1CA, PPP1CB, PPP1R9B, PPP2R1A, PPP3R1, PPP5C, PPP6R3, PPT1, PRC1, PRCP, PRDX6, PREX1, PRKAA1, PRKAR1A, PRKAR2A, PRKCA, PRKCD, PRKCI, PRKCSH, PRLR, PRNP, PROCR, PRPH, PRRC2C, PRSS8, PRUNE1, PSAP, PSD, PSMA4, PSMC5, PSMC6, PTAFR, PTBP1, PTK7, PTPN1, PTPN12, PTPN23, PTPRA, PTPRB, PTPRE, PTPRF, PTPRH, PTPRJ, PTPRK, PTPRQ, PTPRS, PTPRU, PTTG1IP, PVR, PXDN, PXN, PYGL, QRICH2, QSOX1, QSOX2, RAB10, RAB11A, RAB11B, RAB13, RAB14, RAB17, RAB18, RAB21, RAB25, RAB27B, RAB29, RAB35, RAB3A, RAB3D, RAB3GAP2, RAB3IP, RAB43, RAB4A, RAB4B, RAB5A, RAB5B, RAB5C, RAB6A, RAB7A, RAB8A, RAB9A, RAC1, RAC3, RACGAP1, RACK1, RALA, RALB, RALGPS2, RAP1A, RAP1B, RAP1GAP, RAP2B, RAPGEF6, RAPH1, RBM12, RBM15, RC3H2, RCC2, RDH13, RDX, RELL1, REPS1, RET, RETSAT, RGMB, RGS10, RGS9BP, RHBDF2, RHOA, RHOC, RHOG, RHOT2, RIC8A, RIF1, RIPK3, RIPOR2, RNF114, RNF130, RNF149, RNF31, ROBO1, ROCK2, RP2, RPL15, RPL17, RPL19, RPL21, RPL27A, RPL3, RPL35A, RPL9, RPLP2, RPS15A, RPS23, RPS3, RPSA, RRAS, RRAS2, RTN4, RUFY1, RYR2, RYR3, S100A13, S100A14, S100A4, S100A6, S100A8, S100A9, S100P, SAAL1, SAMHD1, SAR1B, SCAMP1, SCARB1, SCARB2, SCARF2, SCFD1, SCIN, SCN1A, SCN4A, SCRIB, SDC1, SDC4, SDCBP, SDF4, SDHA, SDHB, SEC13, SEC16A, SEC22B, SEC23A, SEC23B, SEC24C, SEC31A, SECTM1, SELENBP1, SEMA3C, SEMA4B, SEMA4C, SEMA4D, SEMA4G, SEMA7A, SERBP1, SERINC3, SGCE, SH3BP4, SH3GL1, SHANK1, SHARPIN, SHC1, SHROOM2, SHTN1, SIGIRR, SIGLEC6, SIL1, SIPA1L3, SLA2, SLC12A1, SLC12A2, SLC12A4, SLC12A6, SLC12A7, SLC16A2, SLC16A3, SLC19A2, SLC1A4, SLC1A5, SLC20A1, SLC20A2, SLC22A5, SLC23A2, SLC25A11, SLC25A13, SLC25A3, SLC25A4, SLC25A5, SLC26A2, SLC26A6, SLC27A4, SLC29A1, SLC29A3, SLC2A1, SLC2A3, SLC30A1, SLC33A1, SLC38A2, SLC38A9, SLC39A10, SLC39A14, SLC3A2, SLC40A1, SLC44A1, SLC44A2, SLC44A3, SLC46A1, SLC4A11, SLC4A5, SLC52A2, SLC5A3, SLC5A6, SLC67A1, SLC6A6, SLC6A8, SLC6A9, SLC7A1, SLC7A5, SLC7A6, SLC9A1, SLC9A6, SLC9A7, SLIT1, SLK, SMOC1, SMPDL3B, SMURF1, SNAP23, SNRK, SNX12, SNX3, SNX5, SNX6, SOD1, SORD, SORL1, SORT1, SPATA6, SPEF2, SPG11, SPINT1, SPINT2, SPPL2A, SPPL2B, SPTAN1, SPTBN1, SPTBN2, SQLE, SRC, SRI, SRPRA, SRPRB, SRSF3, SSH1, SSR1, ST14, ST3GAL1, ST3GAL4, STAM2, STARD10, STAT3, STAU1, STBD1, STEAP3, STEAP4, STIM1, STIP1, STK10, STOML2, STRAP, STRN3, STT3A, STT3B, STUB1, STX3, STX4, STX7, STXBP1, STXBP2, STXBP3, SUCLG1, SUCLG2, SUGT1, SUMF2, SUMO1, SUN1, SUPT6H, SUSD2, SVIL, SWAP70, SYAP1, SYMPK, SYNE2, SYNGR2, SYNGR3, SYNPO2, SYPL1, SYT1, SYTL1, SYTL4, SYTL5, TACC2, TACSTD2, TAGLN2, TAPT1, TBC1D24, TBCD, TCAF2, TEKT3, TENM2, TENM3, TES, TFRC, TGFB3, TGFBR1, THBD, THBS1, THSD4, THY1, TIMM10, TIMM13, TIMM44, TIMM8A, TIMM9, TJP1, TJP2, TJP3, TLN1, TLN2, TM9SF1, TM9SF4, TMED1, TMED10, TMED4, TMEM106B, TMEM131L, TMEM179B, TMEM33, TMEM63A, TMEM63B, TMEM63C, TMEM65, TMEM9, TMX2, TMX3, TNC, TNFRSF10A, TNFRSF10B, TNIK, TNK2, TNS2, TNS3, TNXB, TOLLIP, TOM1, TOM1L2, TOR1A, TOR1B, TPBG, TPCN1, TPI1, TPP1, TPR, TRAP1, TRIL, TRIM3, TRIM4, TRIP11, TRO, TRPC5, TRPM2, TRPM4, TRPM7, TSPAN11, TSPAN14, TSPAN15, TTLL12, TUBA4A, TUBB, TUBB4A, TUBB4B, TUBB6, TWF2, TXNIP, TYK2, TYRO3, UBA1, UBA52, UBE2K, UBE3C, UBQLN1, UBXN4, UFC1, UGGT1, UGGT2, ULBP1, ULBP2, ULBP3, UNC13B, UNC13C, UNC13D, UNC5B, UNC93B1, UQCRB, UQCRC1, UQCRC2, UQCRH, USH2A, USO1, USP14, USP15, USP20, USP6, USP8, USP9X, UTRN, VAMP3, VAMP7, VAMP8, VANGL1, VAPA, VASN, VASP, VAT1, VCL, VDAC1, VDAC2, VIM, VIPR1, VPS11, VPS13C, VPS13D, VPS18, VPS26A, VPS26B, VPS35, VPS37B, VPS37C, VPS45, VPS4A, VPS53, VSIG10, VTCN1, VTN, WASHC2C, WASHC4, WASL, WDFY3, WDR1, WDR12, WIPI2, WNK2, WWC1, XRCC5, XRCC6, XRN1, YBX1, YES1, YWHAH, YWHAQ, ZAN, ZC3HAV1, ZDHHC5, ZPR1, ZW10, ZYX
Column: pone.0272384.s002.xlsx-Detected_cell_membrane_1447-Gene_name

Genes (80): ABCB1, ADAM10, ADGRE2, ALCAM, ATP1B3, BCAM, BMPR1A, BSG, BST2, CD109, CD151, CD274, CD276, CD302, CD320, CD40, CD44, CD46, CD47, CD55, CD58, CD59, CD63, CD81, CD9, CD93, CDCP1, CDH5, CEACAM6, CSF1R, ENPEP, ENTPD1, ERBB2, F11R, F3, FGFR1, FGFR2, FGFR3, FGFR4, GGT1, ICAM1, ICOSLG, IFNGR1, IGF1R, IGF2R, IGSF8, IL17RA, IL4R, IL6ST, INSR, ITGA1, ITGA5, ITGAV, ITGB1, ITGB2, ITGB4, L1CAM, LAMP1, LAMP2, MCAM, MST1R, MUC1, NECTIN1, NECTIN2, NRP1, NT5E, PLXNC1, PRNP, PTPRJ, PVR, SDC1, SEMA4D, SEMA7A, SIGLEC6, SLC44A1, TFRC, THBD, THY1, TNFRSF10A, TNFRSF10B
Column: pone.0272384.s002.xlsx-Detected_cell_membrane_1447-CD_Antigen

Genes (1439): A2M, AAK1, AARS1, ABCA12, ABCA13, ABCA2, ABCA3, ABCA7, ABCB1, ABCB6, ABCC1, ABCC2, ABCC3, ABCC6, ACAA1, ACAD9, ACADVL, ACBD3, ACE2, ACIN1, ACKR2, ACLY, ACOX1, ACSL1, ACTB, ACTN1, ACTN4, ACTR2, ACTR3, ACVR1, ACVR1B, ADAM10, ADAM11, ADAM15, ADAM17, ADAM9, ADAMTS13, ADCY10, ADCY2, ADCY5, ADCY6, ADCY9, ADGRB2, ADGRE2, ADGRE5, ADGRG1, ADGRG6, ADGRL1, ADGRL2, ADIPOR1, ADK, ADORA2A, ADRM1, AFDN, AGK, AGPAT3, AGPS, AGR2, AGRN, AHCYL1, AIMP1, AKR1A1, ALCAM, ALMS1, ALOX15B, AMIGO2, AMOTL2, ANK3, ANO1, ANO6, ANXA1, ANXA2, ANXA3, ANXA4, ANXA5, ANXA7, AOC1, AP1B1, AP1G1, AP1M1, AP2A1, AP2B1, AP2M1, AP3D1, AP3S1, APC, APLP2, APOA1, APOB, APP, APPL1, ARFGEF2, ARFIP2, ARHGAP1, ARHGAP21, ARHGAP24, ARHGAP32, ARHGAP35, ARHGAP5, ARHGEF12, ARHGEF2, ARL6IP5, ARL8B, ARPC2, ARPC3, ARPC4, ARRB1, ARRDC1, ASAH1, ASPH, ASPM, ASTN2, ATAD3B, ATG9A, ATIC, ATP11A, ATP1A1, ATP1A2, ATP1A3, ATP1A4, ATP1B1, ATP1B3, ATP2A2, ATP2A3, ATP2B1, ATP2B2, ATP2B3, ATP2B4, ATP2C1, ATP5F1A, ATP5F1B, ATP5F1C, ATP5PO, ATP6AP1, ATP6V0A1, ATP6V0A4, ATP6V1A, ATP6V1B1, ATP6V1B2, ATP6V1C1, ATP6V1D, ATP6V1E1, ATP6V1H, ATP7A, ATP8A1, ATP8A2, ATP8B1, ATRN, ATRX, ATXN3, AUP1, AZGP1, B2M, B4GALT1, B4GALT3, B4GALT5, BAG3, BAIAP2, BBS2, BCAM, BCAP31, BCORL1, BDKRB2, BIRC6, BMPR1A, BMPR2, BOLA2, BPNT2, BSG, BST2, BTN2A1, BTN3A1, BTN3A3, C1GALT1C1, C1QBP, C2CD3, C2CD5, C3, CA12, CAD, CADM1, CADM4, CALR, CALU, CAMK2G, CAMSAP3, CANT1, CANX, CAP1, CAP2, CAPN1, CAPN2, CAPNS1, CAPS, CARMIL1, CASK, CAST, CAT, CC2D1A, CCDC124, CCDC13, CCDC39, CCDC40, CCDC88A, CCNT2, CCT3, CCT4, CCT8, CD109, CD151, CD274, CD276, CD302, CD320, CD40, CD44, CD46, CD47, CD55, CD58, CD59, CD63, CD81, CD9, CD93, CD99L2, CDC42, CDC42EP4, CDC50A, CDCP1, CDH5, CDIPT, CDK5RAP2, CEACAM6, CELSR1, CELSR2, CEMIP2, CEP250, CEP290, CEP78, CERS2, CERS6, CFAP410, CFAP44, CFL1, CFL2, CFTR, CGN, CHMP4B, CHMP4C, CHRM1, CHUK, CILK1, CKAP4, CKAP5, CLASP2, CLDN3, CLIC1, CLIC4, CLIP1, CLPTM1, CLPTM1L, CLSTN1, CLTC, CLU, CNNM2, CNNM4, CNOT12, CNP, CNTN1, COG2, COL12A1, COL14A1, COL1A1, COL2A1, COL5A2, COL5A3, COL6A2, COL6A5, COL7A1, COLGALT1, COPA, COPB1, COPB2, COPG1, COPG2, COPS4, COPS5, COQ3, COQ6, COQ7, COQ8B, CORO1A, CORO1B, CORO1C, COX5A, COX5B, CPLANE1, CPNE1, CPNE3, CPPED1, CPQ, CPT2, CRAT, CRIP2, CRK, CROCC, CSF1R, CSK, CSNK1A1, CSNK2A1, CTBP2, CTNNA1, CTNNB1, CTNND1, CTSA, CTSB, CTSC, CTSD, CTSZ, CTTN, CUL4B, CUL5, CX3CL1, CXADR, CYB5R1, CYFIP1, CYFIP2, CYRIB, DAG1, DAGLB, DBN1, DBNL, DCBLD2, DCTN2, DCX, DCXR, DDAH1, DDX3X, DEGS1, DENND4C, DES, DFFA, DGKH, DGKI, DGKZ, DHRS7B, DIABLO, DIAPH1, DIP2B, DLD, DLG1, DLGAP4, DLST, DMD, DNAH1, DNAH17, DNAH2, DNAH3, DNAH6, DNAH7, DNAH8, DNAJA1, DNAJA2, DNAJA3, DNAJC13, DNAJC5, DNASE1L1, DNM1L, DNM2, DOCK7, DOCK8, DPP7, DSC2, DSCAML1, DSG2, DSP, DST, DSTN, DUSP18, DYNC1LI1, DZIP1, ECE1, ECEL1, EDEM3, EEF1A1, EEF1D, EEF2, EFNA1, EFNB1, EFNB2, EFR3B, EGFR, EHD3, EIF2B1, EIF2B2, EIF5A, ELAPOR1, EMB, EMC1, ENAH, ENG, ENO1, ENO2, ENO3, ENPEP, ENPP1, ENTPD1, ENTPD2, ENTPD6, EPB41, EPB41L1, EPB41L2, EPB41L4B, EPB41L5, EPCAM, EPHA1, EPHA2, EPHA4, EPHA5, EPHA7, EPHA8, EPHB1, EPHB2, EPHB3, EPHB4, EPN1, EPPK1, EPRS1, EPS15, EPS15L1, EPS8L2, ERAL1, ERAP1, ERBB2, ERBB3, ERBB4, ERBIN, ERC1, ERCC4, ERMP1, ERO1A, ERP29, ERP44, ESAM, ESCO2, ESYT1, ESYT2, EVC2, EVPL, EXOC1, EXOC3, EXOC7, EXOC8, EZR, F11R, F3, F5, FAM162A, FASN, FAT1, FAT2, FAT3, FBLN2, FCGR3A, FCHSD2, FDXR, FECH, FEN1, FGFR1, FGFR2, FGFR3, FGFR4, FHIT, FKBP10, FKBP2, FKBP4, FKBP9, FLAD1, FLNA, FLNB, FLNC, FLOT2, FLT1, FLVCR1, FMN1, FMNL1, FMNL2, FMR1, FN1, FNBP1, FNBP1L, FOLR1, FRAS1, FREM2, FRMPD1, FZD1, FZD2, FZD3, FZD6, G3BP1, G6PD, GAA, GALNT1, GAPDH, GAPVD1, GARS1, GBA1, GBA2, GBF1, GCC2, GDI2, GDPD3, GGCX, GGT1, GGT5, GID8, GIPC1, GLB1, GLG1, GLO1, GLP2R, GM2A, GMPPB, GNA11, GNA12, GNA13, GNAI2, GNAI3, GNAQ, GNAS, GNAZ, GNB1, GNB2, GNG12, GNG5, GNPAT, GNPTG, GNS, GOLGA2, GOLGA4, GOLM1, GOLPH3, GOT2, GPD1L, GPHN, GPI, GPNMB, GPR39, GRB2, GRB7, GSDMB, GSN, GSR, GUCY1B1, GUCY2C, GUF1, HAS1, HAX1, HBS1L, HDLBP, HERC1, HERC2, HEXA, HEXB, HGS, HIP1R, HK1, HK2, HKDC1, HLA-B, HLA-E, HM13, HMCN1, HMGB1, HMGCS1, HMOX2, HNRNPK, HNRNPM, HNRNPU, HRAS, HSD17B10, HSP90AA1, HSP90AB1, HSP90B1, HSPA2, HSPA5, HSPA8, HSPB1, HSPD1, HSPG2, HTRA2, HYOU1, IAH1, ICAM1, ICOSLG, IDE, IDH2, IFNAR1, IFNGR1, IGF1R, IGF2R, IGSF8, IL10RB, IL13RA1, IL17RA, IL17RC, IL1RAP, IL4R, IL6ST, ILK, INPP4A, INPPL1, INSR, IQGAP1, IQGAP2, IQGAP3, IRS1, ITFG1, ITGA1, ITGA2, ITGA3, ITGA5, ITGA9, ITGAV, ITGB1, ITGB2, ITGB4, ITGB5, ITGB6, ITM2B, ITPR2, ITPR3, ITSN1, ITSN2, JAK1, JCAD, JMJD6, JPH4, JUP, KARS1, KCNN4, KDF1, KIF1B, KIF21A, KIF26A, KIF26B, KIF3B, KIF5C, KIFC3, KITLG, KLHL24, KRAS, KRT1, KRT10, KRT18, KRT4, KRT75, KRT77, KSR1, L1CAM, LAMA1, LAMA2, LAMA3, LAMA5, LAMB1, LAMB3, LAMC1, LAMP1, LAMP2, LAMTOR1, LANCL1, LANCL2, LCP1, LDB2, LDLR, LGALS1, LGALS3BP, LGALS8, LGR4, LGR6, LIMA1, LIMD1, LIN7C, LIPH, LLGL2, LMBRD2, LMNA, LNPEP, LOXL4, LPCAT1, LPCAT2, LPP, LRBA, LRFN2, LRIG2, LRP4, LRP5, LRP6, LRP8, LRPAP1, LRRC15, LRRC8A, LRRK2, LSP1, LSR, LSS, LTBP1, LTBR, LY75, LYN, LYPD3, LYPLA1, LYST, MACF1, MAGI3, MAK, MAN2A1, MAP1B, MAP2, MAP2K1, MAP2K2, MAP4, MAP4K1, MARCKSL1, MARCO, MARK1, MARK2, MARK4, MAST1, MAST2, MAT2B, MCAM, MCTS1, MDH2, ME1, MEGF9, MEPCE, MESD, MET, MFSD2A, MFSD6, MIA3, MICAL3, MICALL2, MIEN1, MISP, MMP24, MPDU1, MPHOSPH8, MPI, MPP2, MPZL1, MPZL2, MSH6, MSN, MST1R, MTCL1, MTDH, MTOR, MUC1, MUC16, MYCBP2, MYD88, MYH10, MYH9, MYO15A, MYO18A, MYO1C, MYO5B, MYO6, MYOF, MYORG, NAE1, NAGK, NAMPT, NAPA, NAV2, NBAS, NCEH1, NCKAP1, NCOA1, NCR3LG1, NCSTN, NDRG1, NDUFA5, NDUFB10, NDUFB9, NDUFS2, NDUFV1, NECTIN1, NECTIN2, NECTIN4, NEDD4, NEFH, NEFL, NEO1, NFASC, NHERF1, NIBAN2, NID2, NIPSNAP2, NLN, NLRP10, NME1, NME2, NOS1, NOS3, NOTCH1, NOTCH2, NOTCH3, NPC1, NPTN, NRAS, NRDC, NRP1, NSF, NSFL1C, NT5E, NUBP1, NUCB1, NUCB2, NUDCD3, NUMA1, NUP155, NUP205, NUP50, NUP54, NUP93, NUP98, OBSCN, OCLN, ODF2, OGFR, OSBP, OSGEP, OTOG, P2RY2, P2RY6, P3H3, P4HB, PA2G4, PACSIN2, PAFAH1B2, PAK2, PAK4, PALM3, PALS1, PANX1, PARD3, PARK7, PARVA, PATJ, PAWR, PCBP2, PCDH1, PCDH15, PCDH7, PCDHA8, PCLO, PCSK5, PCYOX1, PCYT1A, PDAP1, PDCD10, PDCD6, PDCD6IP, PDE4D, PDGFRA, PDIA3, PDIA4, PDIA6, PDLIM5, PDS5A, PDZD2, PDZD8, PEBP1, PEX5, PFKM, PFN1, PGM5, PGRMC1, PGRMC2, PHB1, PHB2, PHGDH, PHKB, PHLPP1, PI4KA, PICALM, PIEZO1, PIGU, PIK3C2A, PIK3C2B, PIK3CA, PKHD1L1, PKM, PKN2, PKP3, PLAA, PLAU, PLBD2, PLCB1, PLCD1, PLCD3, PLCE1, PLCG1, PLCH2, PLD2, PLD3, PLEC, PLK2, PLOD1, PLOD3, PLP2, PLPP2, PLPP3, PLS1, PLS3, PLTP, PLXNA1, PLXNA2, PLXNA3, PLXNA4, PLXNB1, PLXNB2, PLXNB3, PLXNC1, PMEPA1, PMFBP1, PNN, PNPT1, PODXL, PODXL2, PON2, POSTN, PPFIBP1, PPIB, PPL, PPOX, PPP1CA, PPP1CB, PPP1R9B, PPP2R1A, PPP3R1, PPP5C, PPP6R3, PPT1, PRC1, PRCP, PRDX6, PREX1, PRKAA1, PRKAR1A, PRKAR2A, PRKCA, PRKCD, PRKCI, PRKCSH, PRLR, PRNP, PROCR, PRPH, PRRC2C, PRSS8, PRUNE1, PSAP, PSD, PSMA4, PSMC5, PSMC6, PTAFR, PTBP1, PTK7, PTPN1, PTPN12, PTPN23, PTPRA, PTPRB, PTPRE, PTPRF, PTPRH, PTPRJ, PTPRK, PTPRS, PTPRU, PTTG1IP, PVR, PXDN, PXN, PYGL, QRICH2, QSOX1, QSOX2, RAB10, RAB11A, RAB11B, RAB13, RAB14, RAB17, RAB18, RAB21, RAB25, RAB27B, RAB29, RAB35, RAB3A, RAB3D, RAB3GAP2, RAB3IP, RAB43, RAB4A, RAB4B, RAB5A, RAB5B, RAB5C, RAB6A, RAB7A, RAB8A, RAB9A, RAC1, RAC3, RACGAP1, RACK1, RALA, RALB, RALGPS2, RAP1A, RAP1B, RAP1GAP, RAP2B, RAPGEF6, RAPH1, RBM12, RBM15, RC3H2, RCC2, RDH13, RDX, RELL1, REPS1, RET, RETSAT, RGMB, RGS10, RGS9BP, RHBDF2, RHOA, RHOC, RHOG, RHOT2, RIC8A, RIF1, RIPK3, RIPOR2, RNF114, RNF130, RNF149, RNF31, ROBO1, ROCK2, RP2, RPL15, RPL17, RPL19, RPL21, RPL27A, RPL3, RPL35A, RPL9, RPLP2, RPS15A, RPS23, RPS3, RPSA, RRAS, RRAS2, RTN4, RUFY1, RYR2, RYR3, S100A13, S100A14, S100A4, S100A6, S100A8, S100A9, S100P, SAAL1, SAMHD1, SAR1B, SARS1, SCAMP1, SCARB1, SCARB2, SCARF2, SCFD1, SCIN, SCN1A, SCN4A, SCRIB, SDC1, SDC4, SDCBP, SDF4, SDHA, SDHB, SEC13, SEC16A, SEC22B, SEC23A, SEC23B, SEC24C, SEC31A, SECTM1, SELENBP1, SEMA3C, SEMA4B, SEMA4C, SEMA4D, SEMA4G, SEMA7A, SEPTIN11, SEPTIN2, SEPTIN6, SEPTIN7, SEPTIN8, SERBP1, SERINC3, SGCE, SH3BP4, SH3GL1, SHANK1, SHARPIN, SHC1, SHROOM2, SHTN1, SIGIRR, SIGLEC6, SIL1, SIPA1L3, SLA2, SLC12A1, SLC12A2, SLC12A4, SLC12A6, SLC12A7, SLC16A2, SLC16A3, SLC19A2, SLC1A4, SLC1A5, SLC20A1, SLC20A2, SLC22A5, SLC23A2, SLC25A11, SLC25A13, SLC25A3, SLC25A4, SLC25A5, SLC26A2, SLC26A6, SLC27A4, SLC29A1, SLC29A3, SLC2A1, SLC2A3, SLC30A1, SLC33A1, SLC38A2, SLC38A9, SLC39A10, SLC39A14, SLC3A2, SLC40A1, SLC44A1, SLC44A2, SLC44A3, SLC46A1, SLC4A11, SLC4A5, SLC52A2, SLC5A3, SLC5A6, SLC67A1, SLC6A6, SLC6A8, SLC6A9, SLC7A1, SLC7A5, SLC7A6, SLC9A1, SLC9A6, SLC9A7, SLIT1, SLK, SMOC1, SMPDL3B, SMURF1, SNAP23, SNRK, SNX12, SNX3, SNX5, SNX6, SOD1, SORD, SORL1, SORT1, SPATA6, SPEF2, SPG11, SPINT1, SPINT2, SPPL2A, SPPL2B, SPTAN1, SPTBN1, SPTBN2, SQLE, SRC, SRI, SRPRA, SRPRB, SRSF3, SSH1, SSR1, ST14, ST3GAL1, ST3GAL4, STAM2, STARD10, STAT3, STAU1, STBD1, STEAP3, STEAP4, STIM1, STIP1, STK10, STOML2, STRAP, STRN3, STT3A, STT3B, STUB1, STX3, STX4, STX7, STXBP1, STXBP2, STXBP3, SUCLG1, SUCLG2, SUGT1, SUMF2, SUMO1, SUN1, SUPT6H, SUSD2, SVIL, SWAP70, SYAP1, SYMPK, SYNE2, SYNGR2, SYNGR3, SYNPO2, SYPL1, SYT1, SYTL1, SYTL4, SYTL5, TACC2, TACSTD2, TAGLN2, TAPT1, TBC1D24, TBCD, TCAF2, TEKT3, TENM2, TENM3, TES, TFRC, TGFB3, TGFBR1, THBD, THBS1, THSD4, THY1, TIMM10, TIMM13, TIMM44, TIMM8A, TIMM9, TJP1, TJP2, TJP3, TLN1, TLN2, TM9SF1, TM9SF4, TMED1, TMED10, TMED4, TMEM106B, TMEM131L, TMEM179B, TMEM33, TMEM63A, TMEM63B, TMEM63C, TMEM65, TMEM9, TMX2, TMX3, TNC, TNFRSF10A, TNFRSF10B, TNIK, TNK2, TNS2, TNS3, TNXB, TOLLIP, TOM1, TOM1L2, TOR1A, TOR1B, TPBG, TPCN1, TPI1, TPP1, TPR, TRAP1, TRIL, TRIM3, TRIM4, TRIP11, TRO, TRPC5, TRPM2, TRPM4, TRPM7, TSPAN11, TSPAN14, TSPAN15, TTLL12, TUBA4A, TUBB, TUBB4A, TUBB4B, TUBB6, TWF2, TXNIP, TYK2, TYRO3, UBA1, UBA52, UBE2K, UBE3C, UBQLN1, UBXN4, UFC1, UGGT1, UGGT2, ULBP1, ULBP2, ULBP3, UNC13B, UNC13C, UNC13D, UNC5B, UNC93B1, UQCRB, UQCRC1, UQCRC2, UQCRH, USH2A, USO1, USP14, USP15, USP20, USP6, USP8, USP9X, UTRN, VAMP3, VAMP7, VAMP8, VANGL1, VAPA, VASN, VASP, VAT1, VCL, VDAC1, VDAC2, VIM, VIPR1, VPS11, VPS13C, VPS13D, VPS18, VPS26A, VPS26B, VPS35, VPS37B, VPS37C, VPS45, VPS4A, VPS53, VSIG10, VTCN1, VTN, WASHC2C, WASHC4, WASL, WDFY3, WDR1, WDR12, WIPI2, WNK2, WWC1, XRCC5, XRCC6, XRN1, YBX1, YES1, YWHAH, YWHAQ, ZAN, ZC3HAV1, ZDHHC5, ZPR1, ZW10, ZYX
Column: pone.0272384.s002.xlsx-Detected_cell_membrane_1447-Ensemble_ID

Genes (107): ACVR1, AFDN, APC, ARHGAP5, ARHGEF12, ATIC, ATP1A1, ATP2B3, ATRX, B2M, BCORL1, BIRC6, BMPR1A, CALR, CANT1, CD274, CLIP1, CLTC, COL1A1, COL2A1, CSF1R, CTNNB1, CTNND1, DDX3X, DNM2, EGFR, EPHA7, EPS15, ERBB2, ERBB3, ERBB4, ERC1, ERCC4, EZR, FAT1, FAT3, FBLN2, FEN1, FGFR1, FGFR2, FGFR3, FGFR4, FHIT, FKBP9, FLNA, FNBP1, GNA11, GNAQ, GNAS, GPHN, HRAS, HSP90AA1, HSP90AB1, IDH2, IL6ST, ITGAV, JAK1, KRAS, LCP1, LMNA, LPP, MAP2K1, MAP2K2, MET, MSH6, MSN, MTOR, MUC1, MUC16, MYD88, MYH9, NCOA1, NDRG1, NOTCH1, NOTCH2, NRAS, NUMA1, NUP98, PAFAH1B2, PDGFRA, PICALM, PIK3CA, PLCG1, PPFIBP1, PPP2R1A, PRKAR1A, PTPRB, PTPRK, RAC1, RBM15, RET, RHOA, SDC4, SDHA, SDHB, SH3GL1, SHTN1, SRC, SRSF3, STAT3, TFRC, TNC, TPR, TRIP11, USP6, USP8, WNK2
Column: pone.0272384.s002.xlsx-Detected_cell_membrane_1447-CGC_COSMIC_v94; pone.0272384.s002.xlsx-List_of_138-CGC_COSMIC_v94

Genes (138): ABCB1, ABCC1, ABCC2, ABCC3, ABCC6, ACVR1, AFDN, AGRN, APC, ARHGAP5, ARHGEF12, ATIC, ATP1A1, ATP1B1, ATP2B3, ATP6V1B1, ATRX, B2M, BCORL1, BIRC6, BMPR1A, CALR, CANT1, CD274, CD44, CFTR, CLIP1, CLTC, COL1A1, COL2A1, COL7A1, CSF1R, CTNNB1, CTNND1, DDR1, DDX3X, DNM2, EGFR, EPCAM, EPHA7, EPS15, ERBB2, ERBB3, ERBB4, ERC1, ERCC4, EZR, FAT1, FAT3, FBLN2, FEN1, FGFR1, FGFR2, FGFR3, FGFR4, FHIT, FKBP9, FLNA, FLT1, FNBP1, GAPDH, GNA11, GNAQ, GNAS, GPHN, GRB2, HRAS, HSP90AA1, HSP90AB1, HSPG2, IDH2, IGF1R, IL6ST, ITGAV, ITGB1, ITGB4, JAK1, KRAS, LCP1, LGALS1, LMNA, LPP, MAP2K1, MAP2K2, MET, MSH6, MSN, MTOR, MUC1, MUC16, MYD88, MYH9, NCOA1, NDRG1, NOTCH1, NOTCH2, NRAS, NUMA1, NUP98, PAFAH1B2, PDGFRA, PFKM, PICALM, PIK3CA, PLCG1, POSTN, PPFIBP1, PPP2R1A, PRKAR1A, PTPRB, PTPRK, RAC1, RAP1A, RBM15, RET, RHOA, RRAS, SDC1, SDC4, SDHA, SDHB, SH3GL1, SHTN1, SIGLEC6, SLC2A1, SRC, SRSF3, STAT3, TFRC, THBS1, TNC, TPP1, TPR, TRIP11, USP6, USP8, VDAC1, WNK2
Column: pone.0272384.s002.xlsx-List_of_138-Gene_name

Genes (19): ABCB1, BMPR1A, CD274, CD44, CSF1R, ERBB2, FGFR1, FGFR2, FGFR3, FGFR4, IGF1R, IL6ST, ITGAV, ITGB1, ITGB4, MUC1, SDC1, SIGLEC6, TFRC
Column: pone.0272384.s002.xlsx-List_of_138-CD_Antigen

Genes (137): ABCB1, ABCC1, ABCC2, ABCC3, ABCC6, ACVR1, AFDN, AGRN, APC, ARHGAP5, ARHGEF12, ATIC, ATP1A1, ATP1B1, ATP2B3, ATP6V1B1, ATRX, B2M, BCORL1, BIRC6, BMPR1A, CALR, CANT1, CD274, CD44, CFTR, CLIP1, CLTC, COL1A1, COL2A1, COL7A1, CSF1R, CTNNB1, CTNND1, DDX3X, DNM2, EGFR, EPCAM, EPHA7, EPS15, ERBB2, ERBB3, ERBB4, ERC1, ERCC4, EZR, FAT1, FAT3, FBLN2, FEN1, FGFR1, FGFR2, FGFR3, FGFR4, FHIT, FKBP9, FLNA, FLT1, FNBP1, GAPDH, GNA11, GNAQ, GNAS, GPHN, GRB2, HRAS, HSP90AA1, HSP90AB1, HSPG2, IDH2, IGF1R, IL6ST, ITGAV, ITGB1, ITGB4, JAK1, KRAS, LCP1, LGALS1, LMNA, LPP, MAP2K1, MAP2K2, MET, MSH6, MSN, MTOR, MUC1, MUC16, MYD88, MYH9, NCOA1, NDRG1, NOTCH1, NOTCH2, NRAS, NUMA1, NUP98, PAFAH1B2, PDGFRA, PFKM, PICALM, PIK3CA, PLCG1, POSTN, PPFIBP1, PPP2R1A, PRKAR1A, PTPRB, PTPRK, RAC1, RAP1A, RBM15, RET, RHOA, RRAS, SDC1, SDC4, SDHA, SDHB, SH3GL1, SHTN1, SIGLEC6, SLC2A1, SRC, SRSF3, STAT3, TFRC, THBS1, TNC, TPP1, TPR, TRIP11, USP6, USP8, VDAC1, WNK2
Column: pone.0272384.s002.xlsx-List_of_138-Ensemble_ID

Genes (136): ABCB1, ABCC1, ABCC2, ABCC3, ABCC6, ACVR1, AGRN, APC, ARHGAP5, ARHGEF12, ATIC, ATP1A1, ATP1B1, ATP2B3, ATP6V1B1, ATRX, B2M, BCORL1, BIRC6, BMPR1A, CALR, CANT1, CD274, CD44, CFTR, CLIP1, CLTC, COL1A1, COL2A1, COL7A1, CSF1R, CTNNB1, CTNND1, DDR1, DDX3X, DNM2, EGFR, EPCAM, EPHA7, EPS15, ERBB2, ERBB3, ERBB4, ERC1, ERCC4, EZR, FAT1, FAT3, FBLN2, FEN1, FGFR1, FGFR2, FGFR3, FGFR4, FHIT, FKBP9, FLNA, FLT1, FNBP1, GAPDH, GNA11, GNAQ, GNAS, GPHN, GRB2, HRAS, HSP90AA1, HSP90AB1, HSPG2, IDH2, IGF1R, IL6ST, ITGAV, ITGB1, ITGB4, JAK1, KRAS, LCP1, LGALS1, LMNA, LPP, MAP2K1, MAP2K2, MET, MSH6, MSN, MTOR, MUC1, MUC16, MYD88, MYH9, NCOA1, NDRG1, NOTCH1, NOTCH2, NRAS, NUMA1, NUP98, PAFAH1B2, PDGFRA, PFKM, PICALM, PIK3CA, PLCG1, POSTN, PPFIBP1, PPP2R1A, PRKAR1A, PTPRB, PTPRK, RAC1, RAP1A, RBM15, RET, RHOA, RRAS, SDC1, SDC4, SDHA, SDHB, SH3GL1, SIGLEC6, SLC2A1, SRC, SRSF3, STAT3, TFRC, THBS1, TNC, TPP1, TPR, TRIP11, USP6, USP8, VDAC1, WNK2
Column: pone.0272384.s002.xlsx-Degree_betweenness_centrality-Gene_name

Genes (45): ABCB1, ABCC1, ABCC2, ABCC3, ABCC6, ATIC, CALR, CD274, CD44, CFTR, COL1A1, CSF1R, DDR1, EGFR, EPCAM, ERBB2, ERBB3, ERBB4, FGFR1, FGFR2, FGFR3, FGFR4, FLT1, HSP90AA1, HSP90AB1, IDH2, IGF1R, JAK1, KRAS, MAP2K1, MAP2K2, MET, MTOR, MUC1, MUC16, NCOA1, PDGFRA, PIK3CA, PRKAR1A, RET, SLC2A1, SRC, STAT3, TFRC, VDAC1
Column: pone.0272384.s002.xlsx-Degree_betweenness_centrality-Approved_and_investigational_target

Paper: PMC9342750
